Paper: PMC10776909
Source: Rummagene, which extracts columns of genes from supplementary tables. Genes are given as human symbols even where the study used another organism, and not in the table's order.

Column: mmc1.docx-0-Genes
Caption: Multimedia component 1
Genes (8): PGR ESR1 VEGFA ANG GAPDH ERBB2 RPL13A HIF1A
